Paper: PMC11536687
Source: Rummagene, which extracts columns of genes from supplementary tables. Genes are given as human symbols even where the study used another organism, and not in the table's order.

Column: nihms-2032683.nxml-Table_1-Gene
Genes (41): CACNA2D3 BSN CABP5 CACNA1F RIMS2 RAB3A PACSIN1 SNAP25 CACNA2D4 SV2A SYT2 CACNA1B DOC2A CPLX2 CACNA1H CPLX4 SYT7 CACNA1A SYNJ1 VAMP1 DMXL2 DNM1 UNC119 CPLX1 SYT1 SYT4 CTBP2 SYN2 RIMS1 SYN1 SV2B STXBP1 CPLX3 PCLO CABP4 SYT9 CACNA1D STXBP3 VAMP2 STX3 STXBP2
